Source: Rummagene, which extracts columns of genes from supplementary tables. Genes are given as human symbols even where the study used another organism, and not in the table's order.

Genes (7): PCSK9 ALOX5 FDFT1 DHCR7 LDLR MSMO1 PLTP
Column: 13054_2024_Article_5216.nxml-Table_2-Lipid_gene

Genes (47): CYP4A11 CYP51A1 CYP4F22 CYP4F11 CYP46A1 DHCR24 ALOX15 CYP4Z1 FDFT1 EBP PCSK9 CYP4X1 PTGS1 SQLE ABCA1 PLTP PTGS2 ABCG1 CYP39A1 NSDHL ALOX12 KCNH7 LDLR CYP4A22 LIPE LCAT LOX LBR LBP HSD17B7 DHCR7 CYP4B1 MSMO1 LPA CETP CYP4F2 APOB CYP4F12 LSS CYP4V2 SCARB1 ALOX5 HMGCR CYP4F8 APOA1 CYP4F3 TM7SF2
Column: 13054_2024_5216_MOESM1_ESM.xlsx-47_lipid_genes-Gene

Genes (12): KCNH7 NSDHL EBP DHCR24 LBR DHCR7 HSD17B7 LSS MSMO1 SQLE FDFT1 TM7SF2
Column: 13054_2024_5216_MOESM6_ESM.docx-3-Lipid_Metabolism_Genes

Genes (12): CYP4F3 CYP4F8 CYP4A22 CYP4F2 CYP4A11 CYP4V2 CYP4Z1 CYP4F22 CYP4F11 CYP4B1 CYP4F12 CYP4X1
Column: 13054_2024_5216_MOESM6_ESM.docx-3-Lipid_Metabolism_Genes_1

Genes (12): HMGCR ALOX15 CYP51A1 PCSK9 CYP39A1 LOX APOB PTGS2 CYP46A1 ALOX12 PTGS1 ALOX5
Column: 13054_2024_5216_MOESM6_ESM.docx-3-Lipid_Metabolism_Genes_2

Genes (11): SCARB1 CETP LCAT LIPE LBP LDLR LPA ABCG1 APOA1 PLTP ABCA1
Column: 13054_2024_5216_MOESM6_ESM.docx-3-Lipid_Metabolism_Genes_3

Paper: PMC11667828
